Paper: PMC11193775
Source: Rummagene, which extracts columns of genes from supplementary tables. Genes are given as human symbols even where the study used another organism, and not in the table's order.

Column: 41598_2024_Article_65227.nxml-Table_2-Gene
Genes (5): TRRAP, PAX2, GZF1, FGFR2, NFIX
